Gene lists read by software from the paper's tables and supplementary files (Rummagene). Names were converted to human gene symbols, whatever the organism studied; row order is not kept.

Genes (7): GSK3B, TLR3, ITGA4, VHL, ESM1, CCR7, NOTCH1
Column: fon-16-1199.nxml-Table_3-Gene
Caption: mRNA expression levels with PFS and OS within each treatment arm are summarized in **Table 4**  mRNA association with progression-free survival and overall survival within each treatment armPFSCXCR4PGFPRKCATLR3OSCCR7PTPN11CCL2MMP-2NF2

Genes (10): MID1, PTPN11, CCL2, PGF, CXCR4, MMP2, NF2, TLR3, CCR7, PRKCA
Column: fon-16-1199.nxml-Table_4-Gene

Genes (15): AKT3, AKT2, CCL2, CD8A, CCL5, CD163, CD14, CCR2, CCR3, CCR7, AKT1, ANGPT2, CA9, CD34, CD68
Column: fon-16-1199-s1.docx-0-mRNA
Caption: Click here for additional data file

Genes (15): GSK3B, FOXP3, GRB10, EOMES, CDK4, CD274, FLT4, FLT1, ESM1, CXCR4, CXCL9, CSF1R, DLL4, CXCL8, CXCL10
Column: fon-16-1199-s1.docx-0-mRNA_1
Caption: Click here for additional data file

Genes (15): HIF1A, NOTCH1, ITGA4, NF2, NOS3, HEY1, MTCP1, IL6, MMP2, IFNG, KDR, LCN2, NOTCH2, MAPK8, MSR1
Column: fon-16-1199-s1.docx-0-mRNA_2
Caption: Click here for additional data file

Genes (13): STAT4, TLR3, TNF, PGF, PRF1, PTPN11, VEGFA, PRKCA, TBX21, TNFSF10, PDCD1, TLR4, VHL
Column: fon-16-1199-s1.docx-0-mRNA_3
Caption: Click here for additional data file

Genes (11): ATP5PB, RPL27, B2M, TBP, RPS12, SOD1, OAZ1, RPL38, RPL19, PPIA, ACTB
Column: fon-16-1199-s1.docx-0-Housekeeping
Caption: Click here for additional data file

Genes (20): MMP2, PRKCA, PTPN11, VHL, GSK3B, TNFSF10, CCL2, CCR3, NF2, NOTCH1, ITGA4, PGF, CXCR4, CCR7, CD68, ESM1, MSR1, TLR3, CSF1R, CD163
Column: fon-16-1199-s1.docx-1-mRNA_miRNA
Caption: Click here for additional data file

Paper: PMC8459336
